Source: Rummagene, which extracts columns of genes from supplementary tables. Genes are given as human symbols even where the study used another organism, and not in the table's order.

Genes (51): ARPC1B BUD31 CEMIP2 NUDT14 SEMA4F USP45 TXNDC9 ABCG2 EBAG9 ATP5PD ALLC NAT8 TEX14 BAG3 DNAL1 ASAP2 FAM135A RBFA ZNF789 SLC9A2 TNFAIP6 WDFY4 IVD GRK7 IGLON5 CPN1 DCDC2C ATP5MF TENT2 CSN2 EIF3I ZBTB47 JMY FRMPD2 INMT TPO ACKR3 ALG6 UBA7 DCAF12 XKR9 ZBTB38 FAM151B RSAD2 RRS1 DNAAF2 SLC25A37 NACC1 UBAP2 LY96 DCTN3
Column: pone.0222513.s001.xlsx-Table_S1-Unnamed_2
Caption: The transcripts showing differential expression shared between both breeds are summarized in **S1 Table**  List of DEGs expressed in PBMCs of both DL and Pi pigs at 24 h post PRRSV vaccination compared to their respective controls.(XLSX)  Click here for additional data file

Genes (77): PRPF40B NAA11 ALLC SCN1B C2CD2 ALDH3A1 NPHS1 TARDBP EFCAB5 IL17RE ZC3H8 RPL36A DCDC2C SMO SDC3 ZFP36L1 CDH12 USP40 FOXJ1 RTKN ASAP2 HECTD4 KDM6B PLEKHH2 PSTK TSKS FIGN MYO5C SLC36A4 PLA2G2A TTC7A NANOS3 NMS KDM8 LRRK1 PIGO DAAM2 DRD3 MAP10 JMY ANKRD7 MDN1 OGA LSM11 CATSPERB PLIN4 PILRA PRMT8 HES7 ANKRD33 KIAA1755 CD33 GPRIN1 ATP6V0A2 HOXA3 CYTL1 BCL2L12 NCOA6 UBAP2 GABRB2 CHAD HOXA2 WFDC5 ERMARD ABL1 MYCT1 PRDM8 CCNO CA8 CHML SCGB1A1 CCDC74B URGCP HIP1 RNF157 MSH4 CEP112
Column: pone.0222513.s003.xlsx-Table_S3-Unnamed_2
Caption: DL pigs (S2 Table), and 133 were more abundant in PBMCs of Pi pigs (**S3 Table**)  DEGs more abundant in vaccinated PBMCs of Pi pigs compared to that of DL pigs.(XLSX)  Click here for additional data file

Genes (382): SCARA5 SPRED1 MPZL1 DRAM2 NOX4 CSRP3 HNRNPA3 PAQR6 BPIFB1 ZNF655 CHRNA7 SLC7A4 COASY MAEL ATP5PD SNX31 MYO5A ADORA3 MED27 ADAT1 ZNF394 ABRA EFHD1 WDFY4 SDC4 NUDT14 ACAT2 UCHL5 TMEM167A SLC22A23 MRPL52 DYNLRB1 FUZ CLCA4 GPR18 TIPE2 SAMD4A B4GALT1 ENTPD1 CLDN8 GRK7 GRN SLC9A4 ARPC1B BUD31 MORF4L1 CRHR1 ZNF710 P2RX1 FGFR2 RPTN BMP1 PTRH2 STOML1 PRRG4 TENT2 AQP7 DRD2 KRT26 HPS4 ENPP5 CPQ MDK LSMEM2 PHLDA1 SLC26A11 NDUFS3 APOL6 MRM1 GARNL3 RAB34 MX1 IAH1 MALL POU2F1 ACOT4 SLC15A2 STAT1 NUP214 RASL11B CLVS2 HACE1 KAT7 PKD2L1 CASP3 CPN1 MRPL58 GABRA6 ZNF789 ABCG2 ADPRH NDUFC1 MCMBP ZBTB38 PINK1 RSAD2 ROMO1 PMAIP1 TRMT10A RPS19BP1 MRPL2 PEAR1 CNGA1 SOX30 DOHH DKK1 FZD3 SPATA3 TEX9 TNFAIP6 GDAP1 APBA3 TREM2 DGUOK TRIM50 MRPL38 F2RL3 ASRGL1 LRPPRC SFRP1 TPO ACE SCT PSMF1 DNAJB13 YWHAB CENPQ CERS3 LY96 GPAT2 PDE4A CENPV DLC1 XRCC4 PDK1 CITED4 DCTN3 TBC1D10B HPS1 DAP3 DNAAF2 PKIA PI15 ABCA12 EXTL2 ADAM17 MANBA SNCAIP HSF1 YPEL1 PDLIM3 ERO1A FKBP6 ZNF575 ADAP2 PTGDR2 IRF2 CPE TUBGCP3 NACC1 BICD1 MTMR7 CLK1 LGALS9 STYK1 LSG1 GRK2 TGFB1 NPEPL1 KDM3A DMRTB1 CHTOP GTF2H1 DPYS PPP1R18 ATP5MF GLP1R SUPT3H INO80 RABGGTA MRPS18B MYOT CD28 PABPN1 TAX1BP3 LCN2 PRDM13 COPG2 SDF2 VAPB CYP17A1 STMN2 ZCCHC3 RNF208 S100A16 ZNF507 KAT6B CLK2 PALB2 NKG7 SPARCL1 BAD MORN3 C1QL4 LEPROT ACOT6 DNAL1 IDH3B TMEM38B HSD17B13 FHL3 RPA2 CALR3 EIF3I FUT2 CHD6 GAS2L2 CUX1 LRRIQ3 ALDH2 UAP1 CMYA5 CACNG2 KIRREL2 FOXO3 PTK2B AGER GABRA5 IVD RAB37 NAV1 FUBP1 ZNF568 TERT EXD2 KCNB2 TMED3 NAT8 CRISPLD1 CCT6A TESK1 SOHLH1 COL11A2 FAM151B VIPR2 SLC9B2 FAM135A GSR RPL13A LYPLA1 NFAT5 KCNJ11 TXNDC9 PARP8 SEMA4F NDUFS2 TCL1B ITGA4 ATOH1 TUFM DCAF12 YWHAQ APOE PTPRU ANKRD49 SLC9A2 IGLON5 MPC2 FRMPD2 SGCZ GHRHR KCNV2 SQLE CBX8 SLC9D1 SMTN KIAA0513 VCF1 SCYL3 KRT35 ZNF181 NME7 KLHL3 KIF18A VSX2 IGF1R PPP2CB CDH13 TLL1 TRIM23 BAG1 ACSL6 DCAF15 RABGEF1 FLNB GFAP ZBTB47 DBT DYNC2LI1 HK3 RAB11B LRRC8E AGPAT4 AFF4 KLHL31 XKR9 SLC5A12 MTOR GYS1 PSME3 RBM42 ATP4A KCNK13 CSN2 ABCG8 TARS3 SOD2 NRP1 BCL6B MMS19 PML USH2A PLK3 RRS1 SETX RWDD3 PET100 IL15 BHLHA9 GPHA2 ZNF629 TNIP2 IL1A ENHO HORMAD1 CCL5 BSPH1 NCR1 NAXE ZNF496 IFIH1 ZNF45 NPHP1 FCGRT CCDC43 TLX3 MTBP STIMATE AMZ2 HAPLN1 WFDC1 LMX1B COL17A1 RPL8 RDH8 IP6K1 TMEM209 SHQ1 APC CD82 OTOR RIMS1 LAMP1 TMEM254 GRIK2 MSTN FOXA1 MACO1 MARCHF6 LINS1 NTHL1 CFC1B ARPP19 DIO3 CDC45 N4BP3 TOMM20L ZNF646 HBB FBP1 LGR6 FHAD1
Column: pone.0222513.s002.xlsx-Table_S2-Unnamed_2
Caption: Among the breed dependent DEGs, 913 were more abundant in PBMCs of DL pigs (**S2 Table**)  DEGs more abundant in vaccinated PBMCs of DL pigs compared to that of Pi pigs.(XLSX)  Click here for additional data file

Genes (1460): HSPB9 KIF26B ARID1A GDAP2 POLE2 KARS1 KRT1 LHX2 CCDC34 TMEM38B CDADC1 KCNJ13 UBL7 ANXA6 PDK1 SLC17A5 MDK LOXHD1 RPL36A CAPN11 RBM26 CCDC38 GDAP1 TMEM141 NEUROD4 PATZ1 VLDLR ATP5PD SNAPC2 HOXA4 DIPK1B STOX1 DOK2 GAPVD1 BAG3 MTDH PALS1 EARS2 OPTC CCT6A SLC5A2 CSPP1 ZNF318 GNAS MPHOSPH9 SLC25A48 HTRA4 DCTN3 ZNF175 GLRA3 ARV1 DEF6 ANKRD35 RAB5C TFEB GADD45GIP1 VWA5A DRG1 SSBP1 DNAJC11 TMEM182 ESCO2 KRT25 RAG2 HAAO OPRM1 LRRIQ3 PSMB6 RAB3A DAB1 LYZL4 PAPLN NFE2L2 CRELD1 TRPM7 AQP9 TCIRG1 FOXJ1 MPZL1 CCDC43 MAPKBP1 ADNP2 DYNC1H1 CLDN17 MATN2 FAM177A1 UBAP1 PIKFYVE DNAJB13 FAM3C DISP3 MYL4 MAGOH CTLA4 MUTYH FRAS1 BLOC1S1 NTNG2 CTBS KCNG4 AP3M1 MYL11 MALT1 ARL14EPL MRTO4 ACER3 DIABLO OTUB1 PSMF1 UTP18 RETREG3 L3MBTL1 POC5 KCNRG ANXA11 DENND2D SLC30A8 ITGA11 EPC2 ACCSL NAA11 PARN COPS9 CPQ ZP2 FGF5 CLVS1 SLC33A2 PI16 ZBTB47 ECT2L KIF23 CCR10 CDC23 LRFN2 PSMC5 NSUN4 CHRNA5 UBE2N RMND5B RPAP2 NOS2 ABHD1 HTR1A HNRNPA1 CHRNG ISM1 KDR TBC1D10A SPCS1 FOS AKT3 SRSF4 NDUFAF7 PRIM1 EMP2 GAL3ST3 GPR12 C1QTNF2 SLC14A2 EPAS1 ABCB1 ESRRA PRKAR1A L2HGDH TTC27 SYT3 UAP1 FAM13C CLSTN2 CCL1 MYOZ1 PSIP1 EOMES MEIS2 CDHR2 RTKN SEC23A BMAL1 CBX8 ADAMTS14 CNGA1 CXCL16 SLC39A14 SLC1A2 CRYBB1 GNMT DLX2 TDG STAP2 ZMYM4 ENPP2 CXCR2 ACTN2 RPP30 TNFRSF4 UNC13A VPS36 ITGB1 NRN1 SLC25A37 CYSLTR2 ADCY4 KCNK10 RDH5 ALG6 ZFP42 AP1B1 BHMT ABCB10 PALB2 HPD SEMA4F GZMB CASP3 FGF9 ZNF134 NUP188 GCC2 KAZN GLIPR1 AMIGO1 BUD23 RCSD1 AUH ZNF414 ABCC5 DMKN ENTPD8 GLYATL3 ZNF142 UGT1A6 AZU1 TRPV4 BLCAP CRACDL TMTC1 MAP3K7 RAX2 LHCGR CCDC116 FRMPD2 IL15 DHPS WNT7A JMJD1C PEX6 LNP1 CHD6 HPS6 STK32C ZNF689 ARL1 PDGFRB COPZ1 RAB17 AMPD1 MGST2 PRMT8 CRNN AARS2 CSNK2B GP1BB SMARCD1 XRN1 EPS15L1 ZBTB38 PLPPR5 KIF15 LRRC38 SRSF11 DCAF6 PES1 RDH10 RCAN1 PDCD4 TNFRSF11B PITPNB B3GNT8 TMEM254 DCLK2 MYRIP HS3ST2 IGLON5 AP2B1 MOB1A EIF2AK2 PSTK PARP11 SYT10 CLYBL GSN ANGPTL7 PLB1 GNAT2 MAN2B1 TUFM CAPZA2 RASSF8 TAB2 USP36 HADH SLC16A4 ROR2 RNF208 NHLRC2 SEL1L CASTOR1 ERBIN IFITM3 AP3D1 TRIM23 KIF25 PRRT2 ZBTB44 MDP1 KCNC1 VTCN1 AFF3 RASL10A WSCD2 ZNRF2 MAP10 HPCAL4 TMEM247 SGCG UNC45A KIF20A ARMC10 USO1 AGBL3 ZNF333 POSTN BDKRB1 B3GAT2 ZNF335 GRB7 ODAD4 CXXC1 LMF2 ACAA2 TREML1 DCDC2C DDX18 WDTC1 HSD17B13 KIF20B TMEM126B SEL1L2 ARFGEF3 P2RY11 SEMA3B GABRB2 TNFAIP3 GRIK2 IFT52 UCHL5 NUTM1 FCGR1A PKM RABGEF1 SLC16A13 TRIM25 OLA1 TPO DIS3L RBM46 ARPP21 ADAM32 SLC23A1 CEP78 NOVA2 EBPL RPL8 SRC GALNT3 ASPA MPC2 IDO1 AGER PDE5A EID1 CDK1 TEP1 SOCS2 RIMS4 WHAMM FOXQ1 SPMIP9 NAP1L1 TSPAN3 FAM114A2 ENG CLK1 F2 ZNF398 ITPK1 ROBO2 MRPL13 UBAP2 FIBCD1 CRP GLI1 FGF21 CRIP3 MRPL40 JOSD2 KCNQ5 CHMP4C ARSG ATP6V0A2 ABL1 MINPP1 LIMS2 GK2 RPA1 CFAP263 ADAMTS6 RLF BRD8 GTF2H3 SETD9 CD4 LRIG2 SDR39U1 WNT2B MLEC PRDM8 GTPBP2 LCTL SERBP1 OSGEPL1 CDK5R1 RPS20 RPS8 BCR NPAS3 KAT6B LRRC19 CDKN3 CPPED1 TBC1D10C RIC3 IL5 ASXL1 COPA PNMT SGTA COL11A2 USP45 PLA2G2A HOXD1 HELZ CCDC93 EFHB SNX33 SPRYD7 FAN1 SIN3B UTP15 SHPK PLA2G2D FUBP3 OTUB2 SEC24C CPN1 ERP44 PRKG2 EXOC3L1 GTF2A2 MTBP ASB13 SYBU CAPN9 KCNJ2 APOH NUP214 NKX2-8 PDE3A SCRT1 THBS1 RGS10 KCNB2 SLC26A11 AP5B1 BCL6B KRT5 GCNT4 SPG21 CD164L2 IL9R SCAMP1 CROCC TIFA BCL10 LAMTOR2 GFRA2 SCGB1A1 SHANK1 PANK1 CPE IL2 KIF24 GJA9 LRRC8B POMT1 SDHD NCS1 PPP3CB TGFB3 UBXN6 CCDC12 CANX PALM RILPL1 APPBP2 RPH3A HNRNPH3 ITGA3 PKD2 CELA1 SIGLEC15 CDCA7 RFLNB CDKN1A FLT1 ADGRA1 GLIS2 ART3 NPM2 KMT5A RUNDC3A APBA3 TELO2 FRMD4B MYOCD FBXW8 SAP25 SCAMP5 ARRB1 KLHL14 MAGOHB TMED3 ZNF239 DPYS ABCB11 CDK4 PPP4R4 CD8B PCP4L1 AFP SOX9 RNF121 NDUFA8 EXOSC1 LRP1B TGFBR1 SLC25A32 CSNK1A1 TROAP CENPA SNCA SRCIN1 MSR1 ATP5MF TMEM68 ATG4C MYL3 FBXO34 PTPN3 MYBL2 B3GNT6 PILRA IQSEC3 HECTD4 ARMC8 TMEM132D GLYCTK PRND SLC36A3 PRSS8 MARCHF6 GFRA3 PKIA PABPN1 VSX2 SCN1B MOK WDR26 MIGA2 TRMU CLDN8 RPP21 HSPE1 MTMR4 SNUPN HACL1 ZFAT RAB44 GPRC6A HAPLN3 BST1 RHOJ RGS4 UBE2B PLSCR4 HCFC2 TAC1 DLX3 DALRD3 CRLF1 SFTPC ASPDH ZNHIT2 NTRK2 MTTP ADCK5 SLC66A1 PHF2 TSTD2 RIOK1 HAND1 DNAJA4 PODNL1 PLAAT1 BMS1 RNF222 NDUFAB1 SERP1 MLH3 CRYBA4 COASY ANGPT1 SYNE3 RABEP2 PRR5 CDKN2A TMPO SETD3 DRC8 COPS3 HOOK2 ZIC4 SLC38A3 SMU1 EFEMP2 ZGLP1 SSBP2 CES1 TRIM45 DDI1 ZP4 SERPINB8 ZBTB2 ANGPTL2 INPP5J CNOT2 GADD45G AZI2 PLIN4 SDCBP2 CD248 DCAF12 CBX4 POM121C TMED9 DESI1 PRMT9 PIN1 PFDN6 DNMT3B SLC25A21 TEX14 RSPO4 L3MBTL2 ZNF575 ARHGAP31 PRSS12 CHD3 ARMC12 PINK1 LMBRD1 SUPV3L1 POLR1A ATP5F1B ZCCHC3 PPP1R17 HSP90AB1 IFT38 IKZF2 ABCB5 WDPCP NPFF SLFN11 ALG10 FOXA1 WWTR1 CA3 SLITRK5 CHSY1 RBFA PTK2B EIF2B2 FUZ CLEC14A RSAD2 EYA2 PNLIPRP2 PIGN SPP1 CD28 MS4A6A CCDC69 FAIM2 IGSF3 INMT NECAP2 CHD2 CENPQ SEMA4D STAT2 DDO MRPL2 ANGPTL4 MACROD1 TMEM33 AGTPBP1 NAV1 AP5M1 SLC41A3 ZNF418 LYPD1 RNF215 ICA1L FBN1 ETFDH SERPINI2 C5 THUMPD3 NTF4 NUDT16L1 HTR2A RTN3 DEAF1 SIX1 RSPH3 NDUFC1 GNB5 AQP3 MOB4 GLYATL2 BAMBI NAIF1 RPS17 LIX1L DNAL1 UBE3B SCARF2 VIP MYBPC2 FGF6 PCDH12 PFDN4 TBX10 LSG1 BNIP2 GORASP1 SNRNP200 RNF7 CCIN NPPA ACLY CALCRL WIPF2 SLC45A2 FAM53C HOXD3 ASRGL1 TEC CIB1 ITCH TRRAP HVCN1 SF3A1 PBX2 RCAN3 ROR1 POFUT4 RPL13A FAM151B CRY1 ASCC2 PCGF5 MAF1 SULT4A1 IL17RE PKDREJ NT5E BAZ1B DIO3 METRN CRIM1 CATSPERB MED4 SCD5 SAMD8 GRIN2C CFAP91 HPS4 CHST14 ASB3 OXNAD1 VPS39 POLR3G MICAL3 TRPC4 WRAP73 NIPSNAP3A GZMH ACKR3 TNFSF13B ESRRB FLRT2 PLD5 HMX2 JAKMIP2 NRXN2 ARL4C DDX51 HDAC5 CA1 KCNC3 LYPLAL1 ASIC2 ARHGAP30 CERS1 SLCO6A1 SLC25A45 KLKB1 HSD17B1 DDX31 HRC PMP2 CLMN KCNV2 LRRC36 XYLB NT5C2 BCL2L12 GCLC KDM8 EDN1 LRP8 CKS2 ACAD11 PTGDR2 ANXA2 TCERG1 GABRA5 DENND6A HOXA5 RTF2 ANKIB1 DOP1B MAPK14 PML NRIP3 FANCM YWHAQ COG2 CWH43 SLC4A7 IFITM1 RPSA SLC29A3 TMEM167A CRISPLD2 MTSS2 ERCC4 COQ6 OLFML3 BMPR1B TRMT112 SAV1 ADPRS P2RX5 RRS1 GALC GLS SLC10A7 FGF12 OASL KCNJ6 TMEM45A SELENOS ATP8B1 INPP5F R3HDML EIF2S1 PPTC7 CYB5A USP8 CPXM1 MLX CDH23 KLHL2 MYL6 RAD51 MEGF9 ORM1 ACACA COL9A1 EPN3 ARGLU1 URB2 GUSB CEBPB TMEM126A MAST3 NUS1 TPRKB PLRG1 FAS CCN6 NFX1 APBB3 PDE10A DRC11 TMEM229A FASTKD3 WTAP ABRACL BUD31 HIVEP1 COL14A1 PTPN21 SLCO2A1 ACRBP MPEG1 CNNM3 WDR54 KLRC1 KCNA3 SCP2 ZFYVE19 UBE2C WSCD1 POLR3D SLC52A2 KIF21A ABCG8 TMEM44 APH1A TSPAN2 HAPLN1 FUBP1 TMEM213 TSHZ2 MRPL52 COX10 CIMIP2A RPL22 AQP5 CD207 TMEM87A CENPT SDCBP GTF3C4 ZSWIM2 FAM219A ALKBH2 COL8A1 CSPG4 ASAP2 RBP4 SERPINB6 CASD1 KCNE2 NOVA1 GPR3 PRPF18 FHL2 HBZ MUC20 KDM5A OSBP PRDM12 CHTF18 EREG VMO1 ABCG2 RAB34 DZIP1 HYAL2 TRPM3 CHAC1 EEF1G PDLIM2 NFAT5 PTPN5 EIF2S2 ELMOD2 SLC35E4 WIF1 NHLH2 OLFML2A RIMBP3 LRRC73 NFIB OTOA TSGA13 AKR1C8 CHAD VRK2 TMEM139 TAAR5 FANK1 EPRS1 TMEM89 HOXB4 DCUN1D3 MLXIP CNOT7 DCLRE1C MRPS31 UBR3 TNIP1 IRAK3 LMAN1L ZSWIM3 HEYL HEXIM2 CDKAL1 SYNGAP1 HPSE WFIKKN2 RNF213 TAP1 PYY RBM42 PRDX5 CASQ2 POP5 NCF4 DMXL2 SLC35B3 RAB13 REPS1 ZNF410 LGR4 PAXBP1 DCTN1 MYO1H LMO2 DNMBP MYO1E SPATA24 TOMM34 M6PR AGPAT4 LAYN CDC42BPA PLEKHA8 PLEKHA7 PPFIBP1 EMILIN3 MTERF3 HOXD10 MORN3 IDH2 LIPI ERBB4 RIDA PHACTR1 PIP4P1 RASSF7 ZFAND5 ZNF789 S1PR2 FHIP2B TRAPPC8 HOXD13 KDM6B NOL6 PRRT3 CPT2 CENPL UNC119B TENT2 KRT18 SLC25A36 COL17A1 CSN3 AAAS MTPN CELF4 TMEM202 MYC WDR93 PLAGL1 COL5A2 PLTP SCEL KRT12 DKK2 CRYBB3 XCL1 KRT81 PRIMA1 MEF2C CDR2L CAST FMO5 TOR1B TAX1BP3 PRKAA2 LPIN3 DRAM2 KCNAB3 FABP7 LITAF FKBP10 DCT MATK SLC16A10 PTGR2 EML4 ZFP36L1 IZUMO3 EBAG9 DDX42 TYRO3 ME2 BPIFA2 ACTL9 PLN KLHDC9 PSEN1 PMAIP1 SBK1 TUBD1 LRRC27 ABCA4 ATXN1 BTBD9 CTNNB1 NRSN2 PDCD7 PPARD ROMO1 SMC3 TFIP11 GNAO1 KAT6A PRPH GLYR1 TRMT10C LIN54 ALLC PPP1R14B LGALS9 RIPK3 CD48 MAPKAPK5 CIDEC PDX1 MAN2A2 SMAP1 CDC37 RHBDD3 AGPAT1 EFCAB6 NUF2 RIC8A ERGIC2 EXOC2 ABRAXAS1 DUSP29 MAP1S TMEM138 KIF18A CCHCR1 DHX35 GMPPB FGR TMTC4 TSPAN9 SET GHSR TEKT2 BMP2 COPG2 PAQR3 PHGDH CKMT2 ELOVL7 KAT8 HABP2 DDX24 RIPK4 TBCD KITLG ITGA4 ATXN2 PLA2G3 IL33R DEPDC1B SLC44A2 PCDHB4 LONP1 MYSM1 CYB5B NKX6-1 CSN2 JARID2 SLCO3A1 DOLPP1 CETN3 CHAT LNPEP CUL7 SYNJ1 SFT2D2 CHCHD1 NKX1-2 PPCDC HABP4 LHPP TEX15 HACE1 RPL6 MYLK4 SPARCL1 GRK1 KRT31 ALKBH1 TRIM62 AGA SMARCD2 SLC39A13 PYGO1 ZUP1 PLLP GHDC SCYL1 NAT8 OMD ARID4B RHOBTB3 EDC3 ZDHHC3 TSPAN4 SPINK2 CCL14 KPNA3 EFCAB7 DPM1 MPI TMEM80 NTHL1 PPWD1 KRT13 SALL4 TIGD7 C2CD3 SMAD9 GEMIN4 MYL9 IFT27 PLPP7 PEX19 PLEKHG6 NCBP2 EXOC5 SEMA5A CEP350 CTNNA2 TECTB TCTN3 POP4 PRDX3 PIK3C3 UBA7 SH2B1 NLRP6 SSTR1 DPP4 KCNK13 PRKAB1 HECW1 PLG PGF SSC5D TRIM44 CDH12 SIPA1L1 SLC29A1 LYZL1 STT3B LHFPL5 ZBTB22 CREB3L4 PLK2 NDUFA6 STIMATE ELF5 NACC1 PPP1R10 STAT5A MTA3 GPR139 HEXB IVD SLC4A11 SLC13A2 DPYSL5 LRRFIP1 AADAT CLDN23 CD209 HORMAD1 MRPS18B USH2A INCENP SCAPER ATP1A2 CD2AP PADI6 SLC9A2 IL6R CLINT1 TRPC4AP GALNT12 CCL11 CEMIP2 TTI1 ARPC1B MLLT11 PPP2R5E PTCD3 ANKUB1 PLAC8L1 MRPS22 SGSM1 SH2D2A FAU PLPP2 ESR1 RBM8A SLC25A3 ABCA6 ABCE1 PGLYRP1 FAXDC2 CYYR1 BRD3 KIDINS220 KISS1R COPRS MPDZ GGNBP2 HMGCS2 CAT DCAF4 TRIM42 CREB1 MRPL38 SOCS6 COL4A2 DDAH1 DIPK1A SGSH RAMP1 DSCC1 DPP8 PDE4A CERS4 RFX4 TRIM67 PRRC2B RTN1 ITIH2 TMEM255B RPS23 RNF150 RMI2 CHTOP CCDC13 MMP14 TSC1 MRPL16 APOA2 CCT7 PTDSS1 GNAQ WDR72 PTGER3 RHCG ALG11 RPS10 PEX12 SV2A GLCCI1 NES WNT2 AHR CDCA3 STK39 NTS TIMP2 DENND10 CHCHD4 DLK1 AAR2 CD9 GPR15 BCAS2 POFUT1 CACNA1D SCARA5 VAPB PLAAT3 ADAM19 MRPS35 FLT3LG CTSH EXD2 KIF1B ADCY1 EPHA4 SMAD5 GLTPD2 PRPF40A ADH4 NEIL3 DIAPH1 CELSR3 MEA1 ZNF462 SACK1A SYTL3 BBS7 KIT USP12 FBXL19 KCNN3 SCLY GOPC TXNDC9 RASGRF1 AADACL4 HINT3 HOXB8 LCORL ZNF608 MSC ZBTB49 ABHD2 SDS HSP90AA1
Column: pone.0222513.s008.xlsx-Table_S8-Unnamed_2
Caption: PBMCs of unvaccinated DL compared to that of unvaccinated Pi pigs is provided in **S8 Table**  List of DEGs in unvaccinated PBMCs of healthy DL pigs compared to that of Pi pigs.(XLSX)  Click here for additional data file

Paper: PMC6752781
